Source: Rummagene, which extracts columns of genes from supplementary tables. Genes are given as human symbols even where the study used another organism, and not in the table's order.

Genes (36): AADACL2, ADORA1, ADORA2A, ADORA2B, ADORA3, AGTR2, AKT1, CDA, CSNK1A1, CSNK1D, CSNK1E, CSNK1G2, DNMT1, EFL1, FNTA, FNTB, FPR1, GPBAR1, HTR1A, HTR1B, HTR1D, HTR1E, HTR1F, HTR2A, HTR2B, HTR2C, HTR5A, HTR6, HTR7, IGF1R, KRT7, NPM1, NQO2, PPARA, PRKCB, WEE1
Column: msystems.00438-25-s0006.docx-0-Gene_Name

Paper: PMC12456023
